Paper: PMC8353876
Source: Rummagene, which extracts columns of genes from supplementary tables. Genes are given as human symbols even where the study used another organism, and not in the table's order.

Column: 12967_2021_2915_MOESM2_ESM.xlsx-Sheet1-Symbol
Caption: GC expression microarray GSE**2**  Additional file 2: Table S2. Correlation analysis of these 25 candidate transcription factors
Genes (25): CBFB CBX2 CENPA E2F7 EGR2 ELK4 EZH2 FOXA1 FOXA2 FOXM1 HIF1A HOXB7 HOXC9 KLF4 LEF1 LIN9 LMNB1 MYB MYH11 NCAPG SALL4 SPDEF TEAD4 TFAP2A TFAP2C
